Paper: PMC6944449
Gene lists read by software from the paper's tables and supplementary files (Rummagene). Names were converted to human gene symbols, whatever the organism studied; row order is not kept.

Column: oncotarget-10-7238.nxml--Gene_symbol
Caption: of an adhesive glycoprotein gene (THBS1, -8.28-fold), which link to cell-cell and cell-matrix interactions (**Table 1**)  ADK-L knockdown induced expression changes in MDA-MB-231 cancer cell lineABCG2ADAM23CCNA1CCND2CSF1CST6FOXA1GRB7ID1IGFBP3MMP9MUC1PYCARDRARBSFNSLIT2TFF3THBS1
Genes (18): CST6, CCND2, THBS1, RARB, FOXA1, SFN, CCNA1, SLIT2, PYCARD, CSF1, MMP9, MUC1, TFF3, GRB7, IGFBP3, ID1, ABCG2, ADAM23
